Paper: PMC3775949
Gene lists read by software from the paper's tables and supplementary files (Rummagene). Names were converted to human gene symbols, whatever the organism studied; row order is not kept.

Column: v1.xml-Table_1-HumanHomolog_b
Genes (8): CDC7, DCLK1, GUCY2D, HASPIN, MAP3K9, MAPK9, NPR1, PRKCH
